Source: Rummagene, which extracts columns of genes from supplementary tables. Genes are given as human symbols even where the study used another organism, and not in the table's order.

Genes (669): DPP9, MXRA7, GORASP2, ARV1, SEC62, PREB, ZDHHC20, DHRS7, RNF113A, SCFD1, MIGA1, ANO6, DNAJC25, ABCD3, EPHB4, ESYT1, SYNE1, RAB11B, JAG2, MTFR1, CCDC47, ELOVL1, PDCL, RANBP6, TRABD, TMEM131, TM9SF2, EMC4, FAF2, DCBLD1, TMEM135, SMIM19, SLC4A7, TAOK3, RPN1, SARAF, BET1, VMA22, LRCH4, SRC, FAM219A, LRIG2, SLC1A5, MIA2, UNC93B1, ZSCAN20, SAR1B, B3GALT6, SYNE2, ERP29, HAX1, RAB6B, SNAP47, SEC22A, ALG9, TMEM237, TOMM70, CENPN, WFS1, ARFGAP3, ZDHHC13, ZC3HAV1, SPCS3, NUS1, CNNM3, RAB29, TAP1, EMC1, COPE, CAMLG, CANX, TOMM22, USP32, FBL, COLEC12, ATP6V0A2, IGF1R, SLC3A2, TMEM39A, SLC6A15, ACBD3, HLA-C, JPH1, ZFYVE27, HYOU1, CACHD1, MOSPD2, CCPG1, TMPO, LPCAT4, NOMO2, FAT1, UFSP2, SLC30A1, ATL2, TMEM214, UBXN4, POM121C, CLMN, VMP1, RDH10, RAB12, SFT2D3, CISD1, CHCHD3, CLCC1, MSL3, FZD6, SUCO, ARMC10, FBXL4, UBE4A, SLC39A10, ACSL4, GPAT4, RAB7A, SLC39A6, LSG1, MTDH, SPTLC2, C6orf47, HERPUD1, ERGIC3, GGCX, LRIG3, HMOX2, FNDC3B, SLC26A2, PEX11B, RALB, POMK, ZW10, ADCY9, SQLE, SCD5, HMOX1, POR, DPY19L3, HMGCR, DDX52, TMEM120B, MICU2, C1QBP, STT3B, ANKRD46, OSBP, C5orf15, CERS2, FLOT2, MBOAT2, AP1S1, BSDC1, STIM1, REEP5, SEC63, ACBD5, PDIA3, PKMYT1, PRKCSH, TMEM131L, FADS2, SCAMP4, EI24, SLC12A4, CYB5B, SLC7A5, ZFPL1, CALU, SENP2, ITGA6, ITPRIPL1, SCARB1, ANKLE2, IMMT, FLAD1, PCYT1A, SLC27A3, BAG4, ARFGAP2, EMC2, USP33, TRIM32, YIPF3, FBXL20, OSBPL2, SLC39A14, SYAP1, CNNM4, USP20, SPCS1, MAVS, ITGB1, CDON, CDKAL1, VTI1A, SLC20A1, TRIP11, SPCS2, MMGT1, PRXL2A, MFF, REEP4, REEP1, POMGNT1, PIGK, ZNF830, RAB3D, TMEM38B, MBOAT7, SCD, DNAJC1, DNAJC18, GPHRA, GOLGB1, SEC16A, ZDHHC18, OSBPL10, PALD1, ATAD3B, MGRN1, RAB18, GOPC, NUP133, VTI1B, SLC39A7, CNNM2, VRK2, DDX54, ITPR3, ATP1A2, AKAP1, FADS1, RAB3GAP2, MTNAP1, MCAM, TRIM13, SLC30A5, USE1, SSR3, ICMT, ALG5, DGCR2, PPIB, PTRH2, STBD1, VANGL2, COMTD1, VPS13A, APP, REV3L, CD320, FAM184A, RRBP1, WDR41, SUN1, SYNJ2BP, SLC16A1, TMEM209, RETREG3, MICAL2, HACD3, TMED9, DCAF8, FBXO28, AUP1, ATF6, FAM169A, PANX1, SELENOS, ITPRIP, NOTCH3, NPTN, DNM1L, LPCAT2, SUN2, RABL3, NFXL1, SSR1, EIF2AK3, PDIA6, FPGT-TNNI3K, LTAP1, RAB2A, SLC7A1, DNAJC8, UBAC2, PGRMC1, RAB27A, NUP210, ANTXR1, ABCC1, EBAG9, GJA1, PCNX3, CXADR, LRP2, GOLGA3, SLC27A4, PKD2, ACSL3, SRPRB, PSEN2, NDUFAF2, ERGIC1, SLC30A6, EXT2, STX4, CPD, TMED8, TSPAN10, SEC11A, IKBIP, RIF1, GUCY1B1, LRRC8C, LMNB1, GRAMD4, FUNDC2, VAPA, RPL10A, NUP42, RTN3, TMEM201, NUP50, CPLX1, LPCAT1, DCAF10, LRRC59, STX5, ARL6IP5, DERL2, SHB, PRKCH, ADCY6, STEEP1, TMX3, SYNE3, ARHGAP1, LMNB2, RFT1, RTN4, BNIP1, PIGT, SRPRA, TBL2, BAG5, STX6, VKORC1L1, CERS6, POMT1, HLA-B, SMPD4, GOSR2, ABHD12, RAB4B, VAT1, FAM177A1, PLEKHA8, LNPEP, ATP2A3, SLITRK6, ASIC1, PBXIP1, LRRC8D, CKAP4, PTPN1, SURF4, RAB8A, NUP153, TMEM120A, ITPR1, CADM1, EPC2, RAB34, RAB9A, DNAJC3, NSDHL, TRPM4, GRAMD1A, CIAO2B, PPT1, CSNK2B, CHP1, TBC1D22B, GPAA1, TGFBR1, APOL2, OSBPL5, CARMIL3, VMA12, AHCTF1, SCAMP3, RAB6A, ATP2A2, TOR1AIP1, FKBP8, MLX, VAPB, TMEM87A, ADAM15, AGPAT1, SLC4A2, SNAP29, RAC1, TMX2, RAB3GAP1, MRPL24, ARL3, PTDSS2, FDFT1, CLGN, PDZD8, SCAMP2, FLVCR1, SC5D, BCL2L13, AMFR, VKORC1, CELSR2, MAGT1, C9orf72, RAP1B, IFNGR1, TMCO1, LRPAP1, ADGRL2, SEC22B, PGS1, CISD2, LSR, BCAP31, CERS1, ERN1, BCAP29, ATP2B4, GPR108, TMTC2, PRAF2, SLC12A6, CYB5R3, SLITRK5, STX7, RUSF1, TACC1, SLMAP, RETREG2, RAB8B, CNST, RNF157, SEC13, BLZF1, MIEF1, RAB39A, DSC2, TEX2, PTK7, SLC35E1, PDE3B, CCDC80, HK1, SLC19A1, SMNDC1, RAB14, SPDL1, RCN1, ASPH, RAB10, GLG1, PODXL2, VAMP7, SGPL1, FURIN, ATP13A1, MPZL1, SLC35F5, NUP107, BSG, EMD, MLEC, SLC9A1, STX18, KTN1, TMC7, ARL6IP6, ABHD11, CDH2, OCIAD1, SLC35B2, YKT6, RPLP1, LIFR, BET1L, STX8, TEX264, CEPT1, RAB3C, ITPR2, PLEKHA3, NENF, WLS, HM13, UBL4A, FNDC3A, OSBPL8, GGT7, DHRS1, VEZT, ASIC2, MTX3, NUP155, KDSR, MIA3, LRP6, PIEZO1, NUP35, ADAM17, YIPF4, RNF5, EMC3, DNAJC14, SLC25A46, CYP51A1, STX16, HSPA5, ALS2, NDC1, TYW1, NTMT1, ELOVL5, AAAS, MTCL3, TFRC, EXD2, PIGS, TMEM9, TMEM245, ABHD6, FAT4, IGF2R, IL6ST, DHRS13, GOSR1, EMC7, HSP90B1, LRRC57, ITGB5, TMCC1, PEX19, GOLGA5, ATP2B1, GRAMD1B, SCARF2, AGPAT5, SCAMP1, RAB23, REEP3, LBR, HIGD1A, PLPP6, HACD2, RTN1, EMC8, PCYOX1, PTDSS1, SPG7, DHCR7, LEMD3, CHMP7, ANO10, RHOG, ATP1A3, TRAM1, RAB33B, SGPP1, SLC12A2, FAM114A2, UBXN8, SOAT1, ARF1, NOTCH2, PNPLA6, RAB1B, TBC1D20, ZMPSTE24, ARHGEF4, LYSMD3, BAX, OCLN, CDK5RAP3, PDXDC1, SPAG7, NOP53, ST7, TRIM4, RAB1A, DNAJC16, CELSR1, TAPT1, TMPPE, RAB39B, TAOK2, BRD1, STIM2, REEP2, KCNQ5, RNF185, HLA-A, TMEM109, PTPN2, TMX1, ATL1, SLC33A1, YIF1A, ODR4, SEC23IP, FLOT1, PGRMC2, DDRGK1, UGT8, ALDH3A2, KIAA0319L, DDX50, ATAD3A, ATL3, NUP160, SELENOI, ATF6B, RNF121, HSPA13, LMAN1, ATP6AP2, TRPM7, TTC17, YIPF5, TOR1AIP2, MTARC1, STX17, NBAS, SMCR8, RMDN3, SAP30BP, HLA-F, STOM, SAR1A, TDRKH, VANGL1, RHBDF2, RAB22A, RER1, OSBPL9, REEP6, TECR, LMNA, POM121, PLXNA3, ATP6V0A1, UBE2J1, PDIA4, RAB3B, LRIG1, LRRC8A, CYB5A, STX10, TMEM161A, ATP1A1, PRR11, METTL9, ITGAV, MACO1
Column: NIHMS979612-supplement-7.xlsx-Tab_1_BioID_ERM_proteome-Gene_Name

Genes (767): UBR5, SFT2D3, VPS13D, ITPRIPL1, VKORC1L1, UGGT1, POMK, STX10, UBL4A, ATF6, HK2, ENTREP3, CHMP7, CHMP4B, ITGAV, CDK5RAP3, ATP6AP2, EMD, SLC27A4, ALAS1, RAB24, HLA-A, PLXNA3, MRPS7, FADS2, HK3, ACOT1, NUP153, JUN, ANGEL1, PCGF6, OSBPL8, SHB, ACSL4, TMF1, MCAM, FRAS1, RRBP1, RIF1, SUN2, FUNDC2, KDSR, PEX1, TMTC3, POP5, FNDC3A, RHBDD3, LRCH4, ASS1, BET1L, OSBPL5, FAM177A1, VMA12, GRAMD1A, NOSIP, POR, ZDBF2, SCAMP3, USP1, RTN4, GPHRA, ST7, GK5, ZC3H3, SV2A, EPHX1, CPLX1, ACOT2, HMCES, APOL2, ATF6B, SLC25A17, BNIP1, ATAD3A, SYNE2, EXO1, HMGCR, RABL3, PNPT1, SEC22B, MTX1, REEP6, SLC12A2, ATP2C2, ARL6IP6, YME1L1, NUP42, UBE2J1, MIA3, TAPT1, ATL2, ZDHHC3, ZFP91, CREB3L2, CALU, SYAP1, NDUFA8, ACVR1B, FLOT1, MTDH, INTS2, GPAM, VKORC1, SLC35F5, ADGRL2, TMEM9, SAR1B, HLA-E, ZDHHC13, NUP210, SNAP29, ITGB5, TMEM120B, SEC23A, TDRKH, RETREG1, TMEM201, SLC30A9, PRR11, SLC30A6, MGRN1, CARMIL3, FKBP8, ZBTB33, MRPS24, RHOT2, TACC1, MMGT1, SYNM, GPATCH4, ATL1, COA3, LETM1, ITPRIP, MRPL24, DNAJC16, PGRMC2, TMEM161A, DNAJC1, RCN1, CCDC47, GORASP2, PEX11B, RNF113A, RAB3GAP1, EMC2, SEC11A, MCM10, BAG2, IGF1R, TAP1, TMC7, DNAJC18, VEZT, ATP6AP1, LAMB2, NUS1, NAB1, SSR1, GCC1, GUCY1B1, ARHGEF4, LRP6, CELSR2, HIGD1A, SCYL3, SCNM1, STX6, TOMM70, USP33, MIGA1, SPDL1, RAB33B, SLC27A3, STT3B, SMOC1, ADCY6, LRIG2, ITPR3, BCOR, C9orf72, RCN2, NDUFA12, SEC24C, SLC30A5, WWOX, IGF2R, SLC35E1, RAB7A, SLITRK5, TMEM38B, FNDC3B, CDC6, LBR, MIA2, GGT7, GRAMD4, STX12, PDCL, DERL2, MRPS35, CDCA2, ADAM17, STIM2, OCIAD1, TRIM13, GALNT7, SMIM19, ASIC2, CUX1, TTC14, NDUFB8, BAG4, IL6ST, TMED9, PRRG1, PTDSS1, FZD6, PLEKHA3, RPS5, HSPE1, CLCC1, SLC12A6, WDR41, SNAP47, SDE2, SUGP2, MAGT1, ANO8, TOMM22, CANX, ZC3HAV1, RNF141, DSC2, STX18, TEX2, PSME3IP1, GOPC, BCAP29, TIMM44, CPNE7, AUP1, ZNF281, ICMT, FLOT2, AKAP1, VMA22, RAB39B, UGT8, SCAMP1, ARFGAP2, CERS6, C5orf15, RAB11B, IRS1, FAM171B, THEM6, SLC39A10, PIGN, OSBPL10, STBD1, SLU7, OS9, RTN1, SPCS2, SARAF, HLA-B, APBB2, CNST, CDC73, GPAA1, ADAM15, FAF2, HSPA13, TMX1, SCD, ZFPL1, BACC1, NENF, SPCS1, LTAP1, REV3L, REEP4, EXD2, VIRMA, EI24, DDRGK1, TRPM4, DAG1, PRPF3, ERN1, CADM1, PSEN2, LRPAP1, PREB, SEC62, SCARF2, ZMPSTE24, COPE, MTFR1, HLA-C, REEP2, CD320, TECR, CLPTM1L, CLGN, EMC4, POM121, FAM219A, TYW1, TMTC2, ASPH, SYNE1, C6orf47, TMEM131, SREBF2, LRATD2, MESD, ACBD3, SLC39A14, JPH1, NUP50, DNAJC19, ALG9, UBAC2, RNF157, TMPPE, RAB3GAP2, SLC39A6, LMAN1, APBB1, TMEM237, MLF2, PEX13, PNPLA8, HMOX1, KCNQ5, SSR3, NOTCH3, VTI1B, ARMCX3, FAM169A, VAPB, MFF, EMC8, CCNB2, SCFD1, RETREG3, SPAG7, FKBP7, MRPS14, OSBPL9, FADS1, MTNAP1, ACBD5, TMED8, PPM1L, ATP2A3, PLXNA1, SP9, IKBIP, HACD2, SIL1, MRPS10, ALDH3A2, UBE2J2, SLC19A1, ITGA6, PTDSS2, ESYT2, RAB29, MEAK7, TRIP11, AMFR, MBOAT2, SCO1, HACD3, HMOX2, PIGP, CPD, ATP13A1, PIGS, ARFGAP1, SLC7A1, RPLP1, VCP, NDUFB10, DGKE, BLTP1, ITGB1, POMP, TMEM214, VMP1, CEPT1, FLVCR1, BCL2L13, IMMT, C1QBP, PEX19, CAMLG, EMC7, ELOVL5, MIEF1, SYNE3, RAB3B, SOAT1, BLZF1, NDUFB11, SCD5, SLC25A46, SRPRA, ZNF768, GSAP, SLC39A7, GOSR2, NDUFAF2, ARV1, STX8, NDRG3, MARCKSL1, PBXIP1, RER1, RINT1, ZMAT2, POMGNT1, TMX2, ZBTB10, MECOM, ABHD6, PRDM16, ZDHHC18, WLS, BET1, HERPUD1, SENP2, NBAS, TOR1AIP1, AHCTF1, MBTPS1, PTPN1, KIAA0319L, POLR2H, BBX, TRAK1, VAPA, LRP5, CDH2, CISD2, RNF5, MXRA7, RFT1, MAVS, ATP1A3, RAB3C, LRIG3, PRAF2, LRIG1, LMNB1, MPZL1, COX4I1, KGD4, ITPR2, TMEM131L, DEPDC1B, SLC33A1, NDUFAF4, TXK, PIGO, TMEM39A, ZNF189, ANKRD13C, USP32, USE1, SLC2A1, PCYOX1, BNIP3, MRPS9, MACO1, CNNM3, ANTXR1, TMEM245, CKAP4, SAR1A, ITPR1, SC5D, KNOP1, RNF2, FURIN, GTPBP3, NDUFA9, IP6K1, NOP53, GLG1, PTPMT1, LRRC8D, TEX264, PCDH7, TRIM32, TOR1AIP2, BSDC1, IFNGR1, ARHGAP1, HELLS, RPN1, SRPRB, MIEF2, CENPN, TCF12, ABCC1, ANKRD46, ZSCAN20, APLP2, ATP2A2, TMX3, TTC17, MLX, ANO10, DDX54, SPINT2, ATP6V0A1, B3GALT6, TRPM7, ABCD3, TMEM209, ZZZ3, ZSCAN2, DHCR7, MTFR1L, EMC1, LEMD3, DNAJC25, CISD1, SURF4, FAT1, UBE4A, SEC23IP, YKT6, RANBP6, ATP6V0A2, PPHLN1, DCAF8, RAB21, EXT2, STOM, SF3B6, USP20, GORAB, MTX3, ELOVL1, OXA1L, LRRC59, TTC13, RAB23, COX11, SQLE, TM9SF2, BEND3, VGLL4, COMTD1, PARP16, SLC35B2, FBXL20, RAB4B, SGTA, NUP35, CFDP1, REEP5, SLC9A1, RNF185, GRAMD1B, SELENOI, KTN1, ECE1, ERO1A, SHROOM1, TMPO, ATP1A1, ZW10, NFXL1, SCAMP2, DHRS13, LMNB2, DHRS7, MGA, PGP, MRS2, UNC93B1, PKMYT1, STX4, LSG1, COG3, CHCHD3, YIPF3, COL2A1, AAAS, ZNF148, RAB14, SRP54, CERS1, MICAL2, SGPL1, RETREG2, ANO6, GPAT4, NDUFS8, CDCA3, GOSR1, SUN1, TMEM109, PTCD3, SCARB1, NGLY1, IK, ESYT1, ATAD3B, NOTCH2, TCEAL4, SLC4A7, STX17, RTN3, NDUFB9, NETO2, ARID4B, ABHD11, DGCR2, SCAP, RAB3D, PANX1, PRKCH, YIF1A, ZFYVE27, DDX50, SENP1, ACSL3, ERGIC3, STEEP1, PNPLA6, TET1, TMEM120A, CDKAL1, LYSMD3, UBXN4, RAB12, SEC16A, GOLGA4, NSD1, CDON, TSPAN10, YIPF4, ARL6IP5, STX5, LIFR, GTF2F2, ZNF318, NDC1, BAX, PNKP, CERS2, L3MBTL2, DPY19L3, STIM1, HLA-F, PODXL2, PIEZO1, HM13, LRP2, SDF4, ERLEC1, RUSF1, MARCKS, ABCA3, GINM1, SLC6A15, ADCY9, CYB5A, ANKLE2, TRABD, APP, DENND4B, TAOK2, ATP1A2, REEP3, EMC3, HNRNPA1, LRP1, TBL2, SCAMP4, PTPN2, GOLGA5, NPTN, LMAN2L, MOSPD2, GJA1, PDZD8, MTARC1, MBOAT7, COPZ1, SIRT2, CELSR1, ZDHHC20, ENDOD1, GOLGA3, SUCO, CSNK2B, EPC2, CLPTM1, DNAJC14, AGPAT3, ARNT, IARS2, PDXDC1, LRRC8E, TMCO1, WFS1, RHBDF2, SEC63, PCNX3, PDE3B, NDUFB3, DNM1L, TAF9B, SLC4A2, SEMA6A, PIGK, BCAP31, PCYT1A, MND1, DHRS1, EIF2AK3, RING1, CANT1, IL17RA, CYP51A1, GPR108, PINX1, ARFGAP3, CIAO2B, PLEKHA8, UBXN8, HSPE1-MOB4, CDCA8, BSG, SLC16A1, FPGT-TNNI3K, COLEC12, RDH14, ZDHHC7, VRK2, CLMN, LRRC8A, GGCX, ABHD12, EXOSC8, LRRC8C, CHP1, GANAB, GPR180, SMO, POM121C, PGRMC1, GPC6, OCLN, PKD2, GBE1, MRPS31, ZNF569, RASSF1
Column: NIHMS979612-supplement-7.xlsx-Tab_2_TurboID_10m_ERM_proteome-Gene_Name

Genes (1134): GOLGA4, REEP6, TXK, PBXIP1, CACHD1, RDH14, SOAT1, CDCA8, RETSAT, LRRC59, IL6ST, SPAST, RAB8B, PSIP1, CDH2, GRAMD1B, SEC24B, TCOF1, PHF10, FAM177A1, SLC30A5, SLC35E1, LMAN1, SYNM, CHCHD3, SPART, HLA-E, YIPF4, RTN4, FAF2, ZNF569, LIN54, SEC22B, STT3B, GGT7, SLC25A46, NUP50, TOMM70, GSAP, ITGB1, REEP5, ZBTB10, NDC1, SCO1, NUP210, PEX11B, ITPR2, UBXN4, FKBP7, RHOG, LMNB1, NUCB2, METTL2A, ARFGAP2, GOSR2, PHF23, CSTF2T, HDGFL2, APLP2, YEATS4, FAT1, ZNF484, SEC16A, OCLN, PPP4R3A, GGCX, TIMM44, LASP1, GANAB, TAP1, COX5B, ITPRIPL1, TTC17, TRDMT1, GINM1, ZDHHC7, COX4I1, JUN, FAM171B, ASPH, UBE2M, CCNT1, ATP1A3, MTHFD2, PTPN2, DPY19L3, CCDC174, TOR1AIP2, TMEM87A, MIEF2, ERN1, ADAM9, SCAMP2, COPB2, ST7, LRCH4, SAP30BP, ZZZ3, SUGP1, UFSP2, MIA3, SLC26A6, SUN2, PRRG1, SMIM19, ARHGAP1, GOLGA5, MID1IP1, RAB24, CPSF4, VAPB, HSPA2, TMED9, HLA-B, C1orf52, POP1, POLR3F, ALAS1, USE1, COMTD1, VGLL4, SLC39A10, BPTF, ITPRIP, PODXL2, POM121C, SMNDC1, MPP1, POP5, MCAM, PANX1, GPR107, TAF6, MCL1, MTNAP1, ATP2C2, PNPT1, SCAMP1, LZTS2, NECAP2, SPECC1, IKBIP, SLC27A4, SSR1, ERO1A, NOPCHAP1, CWC27, SMOC1, WAPL, LAMC1, RDH10, WRNIP1, RTN1, UBL4A, CDKN2AIP, EPHB4, ATP1A2, PDCL, MRPS14, RNF157, EXOSC8, CCDC80, BAG6, PPTC7, ERLEC1, SF3A3, TMC7, GOSR1, RAB9A, BET1L, ESYT2, ANO10, GPAA1, ERGIC3, TAX1BP1, HEXIM1, RHOT2, GRSF1, SLC35F5, CLGN, MIA2, BAG5, PMF1, BCAS2, CD320, FUNDC2, PPP1R10, STX4, WDR70, NELFA, TRIM32, ARFIP1, APOL2, RTN3, AAAS, PTPN1, GPR180, SURF4, TRIP11, MMGT1, SCARB1, MRPS23, NSMCE2, RBBP6, FAM50A, RNF5, LMNB2, MTX1, FAM219A, TRIM33, TMEM161A, OCIAD1, CCDC51, YIPF3, RBM12, DNAJC19, OS9, RBM41, CARS2, GLCE, MSL3, ACOT1, ZNF687, MLF1, SLC12A6, SFT2D3, GALNT2, PPIL1, BLM, TECR, HNRNPA1, SLC39A14, PRKD3, STX10, WDHD1, SDHA, BCL2L13, SPAG7, PLEKHA3, ATF6B, MTFR2, PRPF18, SLC30A6, CHAMP1, EXT2, TRPS1, OSBPL2, ZNF148, ZNF24, PGRMC2, ZRANB2, OSBPL10, TMX2, GATAD2B, EMC3, STMN3, DNAJC12, MESD, PINX1, DYNC1LI2, GPATCH11, SPAG1, RTF1, LRATD2, HMGCR, SLC6A15, NDRG3, TNFAIP3, ACIN1, PRPF3, RETREG3, TMEM115, ARNT, LRRC8A, COG3, MRPL43, PPM1G, ETFA, ALDH4A1, UBE2L3, RALB, WDR20, HMOX2, CNST, LMNA, MBD3, LTAP1, FPGT-TNNI3K, SLC33A1, SLC19A1, ZFAND5, NAA50, MIEF1, SNCA, ODR4, CAMLG, ARID4B, PPP1R2, PARK7, HERPUD1, ANO6, MRPS31, BEND3, LRPAP1, RNF169, ITPR3, SLC7A1, ZNF8, SNCB, LPCAT4, LRP5, IP6K1, SPCS3, COLEC12, PRDX4, CACUL1, ZDHHC20, GALNT7, SARAF, PRDM16, L3MBTL2, PALD1, MTX3, HSPE1-MOB4, LRRC57, NCOR2, COQ3, YME1L1, EHBP1, SLC35F6, MRPS24, HAUS1, LYSMD3, PRKCH, HTATSF1, DHX38, ABHD11, MBOAT7, KDSR, CHMP2B, ANKLE2, NOTCH3, RBM25, GRAMD1A, MSRB2, CNNM3, FBXW11, TACO1, LBR, RAB4B, CLPTM1, UBE2J1, SYNE3, PRKCE, MNAT1, LMAN2L, CDK13, SYMPK, VAT1, NFRKB, ELOVL1, SHROOM1, RAVER1, ABCD3, HSPA13, GORASP2, SYAP1, MRPS7, ELOVL5, JPH1, COA3, ZNF92, NDUFA9, BRD2, RAB11B, AGPAT3, MECOM, LSR, CLK2, ADAM17, ZMYM4, RNF2, SUMF2, CFDP1, ANKRD40, LIFR, KHSRP, CCPG1, NDUFAF7, CERS2, SCYL3, GORAB, FRAS1, NDUFB11, GPR108, ARFGAP3, RMDN3, CSTF2, MAN1A2, VCP, TBC1D22A, SLC30A9, PARP16, SCD5, EHBP1L1, TXNL1, RAB33B, CREBBP, SQSTM1, FADS2, RBM6, DDX42, HEBP1, DNAJB14, USP1, SART1, SGPL1, TBC1D20, PGRMC1, P3H4, STX18, ZC3HAV1, SHB, ZKSCAN7, ACOT2, PHF3, B3GALT6, SUGP2, EXO1, SNAP47, NPTN, POMGNT1, RETREG2, RABL3, CSRP2, NME1-NME2, ITGB5, SHMT2, SLC12A2, RAB6B, GCC1, TBC1D22B, ARV1, ZNF536, EXOSC4, NDUFA12, EPHX1, ZSCAN20, ANTXR1, SNRPD2, ETFB, BLZF1, TMEM201, MOSPD2, NOTCH2, KIAA1143, TMEM131L, SPG21, CXADR, CLINT1, SPCS2, ZNF638, SDF4, ZNF106, SATB1, LRRC8D, HMCES, TRABD, NUP153, GJA1, FUBP1, DHRS1, TRIM24, OXR1, TMEM214, TAGLN2, SENP1, SNF8, TMEM245, SF3B2, RING1, TRIM4, KAT7, CUEDC2, TSPAN10, MRPS9, MBTPS1, ZNF629, TMTC3, MFF, VRK2, GLG1, DNAJC16, NAPG, ARFGAP1, SLU7, CDCA3, TJAP1, USP30, CHMP7, MIGA1, MIS18A, RBM10, NSFL1C, CETN2, STEEP1, RLIG1, VKORC1, RRP1B, CENPH, SCYL1, CCNA2, USP33, VAPA, HSF2, FAM114A2, AUP1, PIGK, STX16, ABHD18, NUP155, SV2A, ZC3H11A, EI24, SLC3A2, BACC1, STX17, ZNF121, GTF2F1, TMEM131, TACC1, EMC7, NUP35, SCAP, PRR11, REV3L, CDKAL1, SF1, MAGOHB, VBP1, SIL1, ECE1, SPINT2, ACOT4, PRCC, TMX1, MIGA2, HLA-C, STXBP5, CSNK2B, CHML, PDCD5, TOR1AIP1, ASF1B, SRPRB, PRAF2, PCNP, WDR41, TAPT1, HK2, HELLS, C6orf47, ABHD12, CUX1, NDUFAF2, TMCO1, SLC4A1AP, LETM1, CANX, VKORC1L1, RAB10, ARFIP2, DDRGK1, ZNF512B, PNKP, LAMB2, BAG4, BUD13, ZC3H14, STMN1, EXD2, RAC1, GPS2, MAX, FADS1, SAFB2, UQCRB, RAI1, IK, CDC42EP1, BOD1L1, RSBN1L, HSPE1, WWOX, DHCR7, CHM, SGTA, CARMIL3, MARCKS, TMTC2, RAB22A, BRD8, TDRKH, ARL6IP5, GMEB2, NDUFS1, LSG1, ZNF3, RER1, SNX3, SF3B5, DNAJC9, APBB2, MICAL2, PCDH7, PEX13, C19orf25, AKAP1, MAVS, ENTREP3, SNX12, ITM2C, DCAF8, TBX1, RPP38, LRP1, BCAP29, NOSIP, SLC39A7, BNIP3, FLVCR1, ANKRD46, ASIC2, INTS13, ZC3H3, TMEM120B, KNOP1, ZBTB21, TGFBR1, MARCKSL1, PCYT1A, BRD4, ZNF503, MED15, PDZD8, ZDHHC13, FZD6, TCEAL2, GRK2, PREB, TMEM109, TMSB10, UIMC1, ZNF318, SAFB, IMMT, SF3B1, YKT6, OSBPL9, REEP4, AHCTF1, GTF2F2, SH3GLB1, MGME1, CHP1, SDE2, ATP5PD, PRKD1, ZDHHC18, STX8, SCFD1, ZNF703, NUDCD2, MAZ, SF3A1, WDFY1, ATP13A1, UBXN8, HLA-A, ITGA2, SLC27A3, RAB12, HLA-F, PTPMT1, ADAM15, CLSPN, NDUFB10, INCENP, HCFC1, NDUFAF4, RAB3D, MEAK7, SIKE1, PTDSS2, ZMAT2, ZMPSTE24, MRPS10, FNDC3B, BCORL1, RAB3GAP2, AMFR, SENP2, ME2, SUPT4H1, ACBD5, RAB8A, VMP1, CDC37, TCHP, RPRD2, MPZL1, USP32, ENDOD1, ATL2, MED28, RNF40, BAX, PNPLA6, SREBF2, PDLIM3, ATL1, SCAF8, CPLX1, SIRT2, ZC3H4, MED17, RAB29, POM121, ZFPL1, TMEM120A, SNAP29, CYB5A, NDUFB3, GOLPH3L, DNM1L, MTFR1, TMEM209, PSME3, SEC13, CDCA2, SALL1, SRPRA, ADNP, MTFR1L, CCDC47, SNW1, NUP42, TAF4, ACTR10, NCOR1, TRAM1, ISY1, MDC1, SCAF11, DGCR2, ENSA, KIF4A, BET1, COX11, JAG2, PRKD2, SUN1, MND1, RAD18, GOPC, KIFAP3, CDC73, RHBDD3, HSPA9, LIN9, OXA1L, CISD2, TCEA1, PTPRU, C5orf15, RPS5, CCNB1, UBE2J2, ADAMTS1, PLD3, NSD1, PNPLA8, SEC24A, THRAP3, PPHLN1, OSBPL6, MXRA7, CDK5RAP3, RAB1A, RAB39B, STX6, CALU, STIM1, PCYOX1, RRBP1, ACSL4, OSBPL5, RINT1, UBAC2, REEP2, DHRS7, ZNF516, HDGF, SCNM1, GTF2I, PIGN, GUCY1B1, RAB14, SEC23IP, ATL3, GRAMD4, RCN1, STRBP, ZNF189, SEC11A, OSBPL11, DNTTIP2, VMA22, NELFE, CLPTM1L, DHRS13, EDF1, PSEN2, NDUFB9, ACBD3, TCEAL4, WLS, FECH, EMC1, CDON, NUS1, ERH, MTMR2, MACO1, DNAJC14, SPCS1, ATAD3B, UGGT1, SPDL1, PLXNA1, PRKCD, SCARF2, PEX3, EXOSC10, NSRP1, SH3GLB2, TIMM17A, TMEM237, PCDH9, USP7, EMC8, DNAJB12, NDUFS8, LRIG2, HACD2, DGKE, SLC39A11, KIAA0319L, UGT8, SAR1A, NDUFB8, PRKCQ, PIEZO1, ATP2A3, STX7, PKMYT1, ALKBH3, ACVR1B, NENF, C1orf198, HAX1, ANGEL1, PIGS, ZFYVE27, KTN1, COPZ1, SCD, ITGA6, IL17RA, UBE2V2, PCF11, TCERG1, NAB1, TMCC1, DNAJC8, MRS2, NDUFV3, ARCN1, ATAD3A, TRIM13, ALDH3A2, ATF6, SEC62, RAB21, DIDO1, TOX4, DNAJC1, ATP6AP1, DNAJC18, CERS1, PDE3B, VTI1B, NOP53, SLC4A2, SAR1B, CHCHD6, GPATCH8, TEX264, IFNGR1, AATF, SART3, PRR14, NSD3, MGRN1, CWF19L2, BRIP1, OSBPL8, SEC23B, ARMCX3, RASSF1, APP, TOMM22, RCN2, PPP4R3B, VIPAS39, MBOAT2, BNIP1, TTC13, SDHB, GPKOW, YLPM1, CENPN, PKD2, NUP98, DSC2, SRA1, MB21D2, RAB7A, MAGT1, TMF1, RAB3GAP1, CCNB2, LRIG1, ZDBF2, ELOA, SUCO, RABAC1, PSME3IP1, TMPO, STIM2, MTCL3, GPHRA, TMED8, POR, PRKCA, PTDSS1, ITGAV, CYB5B, TXN, MKI67, ARMC10, LRSAM1, UTP14A, BCOR, GTPBP3, RUNDC1, UBE4A, JPT1, CERS6, HMOX1, ISCU, POMT1, ACSL3, SEC24C, TAF9B, LZIC, RAB34, BBX, SRFBP1, CANT1, RFT1, C1QBP, HOXB9, MRPS35, PIGO, ZFP91, GBE1, IGF1R, CHMP4B, WIZ, MTDH, HK3, REEP3, ESF1, EIF2AK3, DAG1, PTCD3, TET1, NCK1, MRPL44, VTI1A, EHD1, TPD52L2, FBXL20, NPLOC4, NPAT, C9orf72, LRP6, MRPS30, CKAP4, ALG9, ASPNAT, HLA-DQB1, CREB3L2, QSER1, COX7A2L, SCAMP4, ESYT1, RNF141, VEZT, ILKAP, ARID3B, SEL1L, DNAJC25, RNF185, PAPOLG, ATP6V1F, ITPR1, PEX1, RHEB, CADM1, VMA12, ATP6AP2, BSG, TBL2, SUPT7L, SQLE, ADAM10, KGD4, PLEKHA8, RUSF1, TOMM20, TCF12, GTF2A1, LIMD2, PCGF6, SRC, INF2, MLEC, STX5, TMEM39A, RAB6A, ATP1A1, POP4, FURIN, TP53I11, PPM1L, STOM, INTS12, DSC3, TFAM, EMD, HM13, MCM10, SSR3, GLO1, SEC23A, TYW1, PDXDC1, ZNF281, MTARC1, RPA3, NFXL1, RAB18, TLK2, RAE1, FKBP8, CC2D1B, NGLY1, POMK, ADCY6, CYP51A1, CLCC1, LEMD3, SYNE1, UBE2C, IGF2R, SELENOS, BCAP31, NOL8, BSDC1, TRIM26, TMX3, USP20, EMC4, YIF1A, ESS2, MRPL24, CMTR1, EMC2, MAPRE1, ABHD6, FHL1, RAB3B, OSBP, NDUFAF1, FER, SRP54, GPATCH4, PEX19, CPD, PRMT2IP, RNF113A, TAOK2, GPAT4, RAB23, ARHGEF4, RBM22, VPS33B, ATP6V0A2, ANKRD13C, MKLN1, SEC63, GPC6, NDUFA8, ZSCAN2, TMEM9, DNAH17, TRIM28, MRPL30, FNDC3A, HCFC2, ZBTB33, SF3B6
Column: NIHMS979612-supplement-7.xlsx-Tab_3_TurboID_1hr_ERM_proteome-Gene_Name

Genes (1320): SRPRA, DCAF8, OSBPL9, FBXO28, APLP2, SIL1, ARV1, TMX2, COMTD1, ILKAP, ETFA, SLC3A2, YIPF3, PNPLA8, SSR1, TRAK1, TOX4, UBXN4, OXR1, CSTF2, TRIP11, TBL2, SNCA, KIFAP3, RHBDD3, NSMCE2, NFXL1, NUP210, SPAG7, SLC25A46, MED28, SDHB, ANO6, EXO1, HSP90B1, IARS2, ACBD5, SMO, UGT8, GOLGA4, LMNA, ERO1A, RAD18, HMGCR, PNPT1, SLC12A4, RPA3, TAPT1, SUCO, ATP6AP1, MRPS30, C1QBP, TP53I11, GOLGA5, PINX1, ASIC1, CSNK2B, LRRC8A, MID1IP1, CREBBP, GLO1, FBXL20, SHB, GOLPH3L, SLC19A1, DDX42, SMNDC1, SELENOS, PPIB, ATP6V0A2, ZDHHC3, LRIG2, TMC7, SEC62, DNAJC19, NUP98, DNAJC3, TACC1, GGT7, CCNA2, FNDC3A, SEC22B, SUPT4H1, SF3B5, ME2, PTK7, POM121, LIN54, REV3L, RRBP1, NUP155, PHF23, TBC1D22B, ZNF121, HLA-DQB1, PRR11, TCEA1, PPM1G, DNAJC12, SNW1, PIGT, SCD5, STX12, BPTF, TMCO1, WFS1, DSC2, ENSA, EI24, FUNDC2, NOPCHAP1, ESF1, ARHGAP1, PARP16, ADNP, SEC63, BUD13, KHSRP, SCAP, TOMM20, FRAS1, GMEB2, SGPL1, PRMT2IP, DIDO1, CLMN, MRPS7, HK2, RAB8A, SNX12, MRPS24, PDIA6, BCL2L13, ATF6B, HOXB9, SUPT7L, RBM12, APBB1, NDC1, GORASP2, DNAJC1, ATAD3B, ATP1A1, RBM41, AP1S1, CLPTM1L, MTX3, CELSR2, RAB14, SLC12A6, ZNF638, PCF11, PEX19, SLC16A1, LPCAT4, PDCD5, RBM10, GANAB, MTDH, ANKLE2, ISY1, DHRS1, SIRT2, PPP1R10, NDUFV3, RABL3, NCOR2, TBC1D20, SLC27A4, PPTC7, PRKCH, PPIL1, PRKCD, CHMP7, TAF4, SLC39A10, GOLGA3, ATP13A1, TECR, CDC37, RPRD2, ASS1, RPLP1, SEL1L, CLGN, RAB34, POLR2H, ARFIP1, DNAJC8, CDCA3, METTL9, TM9SF2, NUCB2, FZD6, KIAA0319L, RAB12, CYB5B, SRP54, ITGB5, ABHD12, RAB29, ABHD6, PIGN, WDR41, TFAM, GPAT4, PTDSS1, HYOU1, ATP6AP2, DYNC1LI2, SMIM19, VIRMA, RINT1, MRPS10, ALKBH3, LRIG1, RAB3B, ZW10, UBAC2, CHCHD3, ZC3H3, PLEKHA3, LAMB2, NDRG3, NENF, GPATCH11, PKD2, IGF1R, SLC12A2, SLC39A6, TMEM214, SF3A1, NETO2, STEEP1, STX6, NFRKB, SCYL1, MIGA2, MLF1, TMEM87A, VMA22, ATL2, PSEN2, COA3, MTFR1, DENND4B, SLU7, GTF2F1, VPS33B, ITM2C, NDUFB10, ARL6IP5, VEZT, PTPRU, SHMT2, STX16, PGRMC1, ACOT4, AGPAT5, SNAP47, WDHD1, PPM1L, YEATS4, ABHD11, DHRS13, PCGF6, PDXDC1, GJA1, SNCB, EXD2, ARID4B, SRC, FAM169A, SLMAP, TOR1AIP2, HSPA5, CWF19L2, TMEM161A, METTL2A, HMOX1, ANO10, TOMM70, SLC30A6, EMC3, CHMP4B, NELFA, SEC13, ENTREP3, LSG1, CDC73, SARAF, CHAMP1, SMCR8, RAB21, GORAB, MAVS, DPP9, PRKCSH, DNAH17, FAF2, CCDC80, PEX1, PDCL, SLC25A17, TRIM32, HK3, AUP1, ZMPSTE24, RAB6B, CPLX1, NDUFB9, SUN2, BCAP29, NUP107, SOAT1, ACSL4, ARFGAP2, FAM184A, ANKRD40, SALL1, CHM, RAB7A, ANO8, ASF1B, IL17RA, RAB3C, SEC11A, RAI1, ZC3H14, BSG, HMCES, CENPH, ZDHHC13, SH3GLB2, SLC4A2, BRIP1, PLEKHA8, LASP1, HMOX2, COX11, MND1, PPHLN1, FAM171B, BBX, LRPAP1, ALAS1, JPT1, POM121C, ZDBF2, JPH1, TCERG1, AAAS, BAX, NOP53, DNAJB14, HELLS, MBOAT2, DNAJC9, NPTN, UGGT1, ERGIC3, PPP1R2, ARNT, TBX1, SYNE1, GATAD2B, CETN2, SC5D, STX7, NDUFS1, ERN1, FKBP8, BRD8, THRAP3, TRIM13, POMGNT1, EXT2, SF3B1, PRDX4, ADAM9, SQSTM1, CERS6, MED15, PKMYT1, HSPE1, SLC7A1, GALNT7, HSPE1-MOB4, SUGP2, UBE2C, CLSPN, PRCC, SPAG1, PDLIM3, HLA-A, TRPS1, FBL, ODR4, MIEF1, GPR108, HLA-F, L3MBTL2, BRD4, SF1, NTMT1, GTF2A1, MBTPS1, PTPN1, BOD1L1, DEPDC1B, CDH2, TMEM38B, ZFPL1, SPDL1, BCAS2, CCNT1, ZSCAN20, RNF185, VRK2, NUP153, KAT7, SLC2A1, PRXL2A, MMGT1, ELOA, RANBP6, SLC4A7, CLCC1, SF3B2, KTN1, TEX2, GK5, DAG1, UBE2L3, ACIN1, ZC3HAV1, GPAM, POMK, ZNF536, ZNF569, SPG21, ZC3H11A, RAP1B, LZTS2, TRIM33, PREB, ZNF768, ARCN1, ZNF148, VMA12, DNTTIP2, ALDH4A1, LIFR, TMED8, LRP1, MLX, CREB3L2, UBE2J2, MRPS23, NUDCD2, ST7, MTCL3, STX5, STX8, RAB1B, HACD3, PIGO, SLC9A1, ASIC2, ADAM17, ZZZ3, TIMM44, CEPT1, GPAA1, PGS1, HSPA13, LRRC59, COPZ1, ASPH, STMN3, ADCY6, RNF2, DNAJC16, MGRN1, P3H4, TMTC3, TMSB10, RIF1, NOL8, PDIA4, YLPM1, ADAM10, SYNE2, OXA1L, MKI67, INCENP, EPHX1, EPHB4, VAT1, RAB22A, VAPA, STXBP5, TAGLN2, RRP1B, UNC93B1, NSD3, COX5B, GPATCH8, TET1, STIM1, ITPR2, CARMIL3, TFRC, KNOP1, IL6ST, RALB, TMEM115, DERL2, SLC30A5, PIGS, LRRC57, YIF1A, RCN1, RTN3, OCLN, MRPL24, ESYT1, ERLEC1, SLC30A9, ATP5PD, SYNE3, MAPRE1, SCARF2, TDRKH, ATP2A2, CPNE7, STBD1, MARCKS, OSBPL10, CACUL1, RHOG, SGTA, CNNM3, FLVCR1, HIGD1A, ATP1A3, RAB3GAP1, MTX1, BET1, ZFP91, LTAP1, GCC1, MRPS9, TRIM24, ARF1, GTPBP3, PLD3, IGF2R, CARS2, SEC24A, GRAMD4, MKLN1, CELSR1, TMPPE, SYNM, ZNF703, BNIP1, RPS5, FAM177A1, GRK2, SEC23A, SNX3, RETREG3, SNF8, IP6K1, RTN4, RAB27A, REEP2, MLF2, ATP6V1F, DNAJB12, COPE, RUSF1, SLC35F5, OSBPL2, CDK5RAP3, SCAMP2, CC2D1B, AGPAT1, RAB9A, TCEAL2, PSIP1, CHML, KCNQ5, SAFB, VPS13D, ZNF687, ACTR10, OSBPL5, TCOF1, APBB2, RNF121, ANTXR1, TAF9B, SNAP29, CYB5R3, CHCHD6, REEP5, PANX1, PIGP, TMEM209, NUP35, ANGEL1, ITGA2, NPLOC4, GUCY1B1, ENDOD1, UTP14A, ERGIC1, NOSIP, NGLY1, SCAMP3, PRDM16, ANKRD13C, ECE1, CANX, PLPP6, CDON, SLC4A1AP, ZBTB33, MNAT1, OSBPL6, STX18, DCBLD1, MACO1, USE1, C1orf52, SLC39A7, COLEC12, RDH10, NDUFAF2, FBXL4, HAUS1, PTPMT1, ALG5, YME1L1, BACC1, EXOSC4, EMC1, CDKN2AIP, FHL1, AATF, LBR, GGCX, NDUFAF7, MDC1, SEC16A, CCPG1, REEP6, PAPOLG, STX10, UBE2J1, SCO1, UBXN8, ZNF830, HLA-C, VAMP7, FKBP7, UBE2V2, TMEM120B, MSRB2, TMED9, INTS12, PDIA3, TMEM39A, PCNP, RBM25, NAB1, CNNM4, CERS2, TMEM9, SYNJ2BP, TACO1, SELENOI, SYMPK, MB21D2, NUP50, VGLL4, MBOAT7, SLITRK6, HDGF, BEND3, SDF4, SPG7, ALG9, POR, GPR180, LRATD2, COG3, PPT1, BAG2, NSD1, NDUFS8, HAX1, TMCC1, TMEM237, ABCD3, ANKRD46, ITPR3, HACD2, MPZL1, DSC3, TMPO, SLC30A1, TAX1BP1, SPCS1, LETM1, SLC35B2, ZRANB2, HLA-E, EDF1, VTI1B, BRD2, RHOT2, GLCE, NDUFAF4, CANT1, PHF10, ZC3H4, KIF4A, SEC22A, RBM22, RAB39B, CNNM2, RBM6, STX17, ITPRIPL1, RSBN1L, STOM, ABCA3, ABHD18, ATL3, RING1, TIMM17A, HEBP1, GPATCH4, ZBTB10, LYSMD3, TRAM1, UBE4A, DGKE, MBD3, INTS13, ATP1A2, WLS, RAB4B, UBR5, ATF6, MOSPD2, FAM114A2, TOR1AIP1, CPSF4, ADGRL2, FBXW11, BCORL1, CXADR, PALD1, TCEAL4, LZIC, FPGT-TNNI3K, TXNL1, CYP51A1, NCK1, NOMO2, ZNF92, CCNB1, GINM1, GPS2, GLG1, REEP3, SLC1A5, ETFB, PRAF2, MGA, ARID3B, CISD2, CCDC51, SCARB1, SCD, MTMR2, TTC14, ZNF516, RETSAT, PARK7, MESD, CDK13, SLC26A6, BRD1, PSME3, FLAD1, ERH, RAE1, TMEM109, BCAP31, DGCR2, CLPTM1, NSDHL, EPC2, PGRMC2, MAGT1, HCFC2, SMPD4, COL2A1, VAPB, CNST, TRABD, GPHRA, SLC20A1, RAB3GAP2, SEC24B, WRNIP1, ITGB1, TRIM4, POLR3F, GOLGB1, LEMD3, LIMD2, WAPL, GRAMD1B, FLOT2, NELFE, TTC13, C1orf198, GPC6, SAFB2, HSF2, GTF2F2, RAB3D, SF3B6, PRKD1, LPCAT1, MAN1A2, LMAN2L, PRKCQ, PEX3, ARMC10, RNF113A, DHCR7, ABCC1, RMDN3, NAA50, ARL6IP6, TCHP, TAOK3, RETREG2, GOSR2, RNF5, USP33, HSPA2, CACHD1, HEXIM1, ZNF24, MICU2, MTARC1, CALU, SYAP1, BLTP1, VCP, ZNF318, TTC17, TNFAIP3, CYB5A, SUGP1, ZNF3, SDE2, PLXNA3, PRR14, ELOVL5, CD320, ARL3, COPB2, PCNX3, PEX13, NECAP2, SENP1, RETREG1, SLC27A3, WDR70, C5orf15, ZFYVE27, MIEF2, MRPL43, LPCAT2, SLC6A15, ZSCAN2, BLZF1, RAB1A, ITPR1, SPCS2, HDGFL2, NUP42, MTFR1L, LRRC8C, LIN9, FDFT1, DDX54, TEX264, BET1L, PEX11B, CWC27, NUP160, NDUFB11, TMF1, GRAMD1A, MGME1, ARHGEF4, SPAST, VKORC1L1, ADCY9, FADS1, NUS1, PNPLA6, TMEM201, PGP, TOMM22, DPY19L3, ZNF629, SLITRK5, HK1, SEC23IP, FNDC3B, OCIAD1, EMC4, TMEM245, RNF157, MEAK7, SPART, ACSL3, RNF169, SV2A, FLOT1, SLC35E1, MRPS14, SATB1, ITPRIP, LRP5, ZNF503, PHF3, SDHA, MED17, RAB39A, AGPAT3, WWOX, OS9, VIPAS39, SIKE1, TMEM120A, LRCH4, EMC8, SPINT2, RABAC1, POMT1, TPD52L2, YKT6, RER1, QSER1, FER, ERP29, EHBP1L1, ARFGAP1, ZDHHC18, BAG6, TMEM135, MRS2, RTF1, PCYOX1, CDC42EP1, ELOVL1, EXOSC10, CUEDC2, LNPEP, LRIG3, SRA1, THEM6, STIM2, MTNAP1, PRKCE, FURIN, RAB6A, RNF141, PMF1, ARMCX3, CFDP1, EMD, ZDHHC7, ZNF512B, GOSR1, ZNF189, PRPF18, PTRH2, TBC1D22A, SAR1B, SCAMP1, SLC39A14, YIPF5, DNAJC18, SREBF2, CSRP2, VMP1, ATL1, DNM1L, RAB33B, VKORC1, ACOT2, TRDMT1, ESS2, POP4, APP, ZMAT2, INTS2, PSME3IP1, TCF12, ARFIP2, ALDH3A2, GOPC, SCYL3, CERS1, CCNB2, RAB24, CIAO2B, GALNT2, MLEC, UBE2M, UFSP2, CCDC47, ATP6V0A1, PTPN2, BSDC1, IK, MSL3, NME1-NME2, BNIP3, IRS1, EXOSC8, RAB10, MXRA7, VANGL1, WIZ, RASSF1, NAPG, SCAF8, TSPAN10, BCOR, PDZD8, VANGL2, LMAN1, PRKD2, UIMC1, LRP6, BAG4, PLXNA1, ATP2C2, SGPP1, DHX38, SP9, RAB11B, FECH, SSR3, NDUFA8, GTF2I, EMC2, ATP2A3, MIS18A, FAT1, ZBTB21, CLK2, NDUFA9, RFT1, EIF2AK3, SPCS3, C9orf72, MCAM, TAP1, CPD, TGFBR1, ATP2B4, TRPM4, PNKP, GBE1, HNRNPA1, RAC1, VBP1, SRPRB, PPP4R3A, MTHFD2, SCNM1, REEP1, COX4I1, ALS2, USP30, MIGA1, PBXIP1, TXN, REEP4, PIEZO1, SEC24C, MAGOHB, PRKD3, CHP1, OSBPL8, TMEM131L, SPTLC2, TMTC2, IFNGR1, RDH14, TRIM28, TXK, LRSAM1, ZNF281, PIGK, STX4, SEC23B, TAF6, SLC33A1, EBAG9, SUN1, SF3A3, FAM50A, LSR, PCYT1A, IMMT, NDUFB3, RNF40, PRRG1, STMN1, CAMLG, RTN1, FAM219A, HERPUD1, CLINT1, AMFR, LRRC8E, LAMC1, LMNB2, KDSR, LRP2, PPP4R3B, MRPL30, RHEB, COQ3, MRPS31, SLC39A11, INF2, CCDC174, PCDH7, ATAD3A, MRPL44, RAB8B, POP5, NDUFAF1, ESYT2, TMX1, DDX52, SLC35F6, EMC7, WDFY1, RPN1, NCOR1, NOTCH3, CDC6, CDCA8, JAG2, SCAF11, RCN2, ZKSCAN7, RAVER1, ADAM15, PDE3B, SQLE, UQCRB, IKBIP, LMNB1, USP7, MCM10, SHROOM1, GPR107, ZFAND5, MCL1, ATP2B1, AHCTF1, RPP38, SEMA6A, MRPS35, NSFL1C, ITGA6, CKAP4, ACBD3, SPECC1, GPKOW, KGD4, RUNDC1, HM13, DHRS7, ZNF8, DNAJC25, CENPN, SRFBP1, TJAP1, TMX3, SAP30BP, CDCA2, SAR1A, NOTCH2, PRKCA, SURF4, CHMP2B, KIAA1143, MTFR2, POMP, NPAT, ISCU, HCFC1, ADAMTS1, CUX1, CMTR1, NDUFB8, ACOT1, HSPA9, RAB2A, OSBP, SCFD1, ZDHHC20, NSRP1, SLC7A5, MFF, TRIM26, JUN, PRPF3, SART1, PTCD3, ZNF106, PCDH9, ACVR1B, C6orf47, FADS2, NBAS, GSAP, NDUFA12, ICMT, UBL4A, VPS13A, MIA3, RAB18, ARFGAP3, USP1, EHD1, MIA2, MAX, TRPM7, DDRGK1, GRSF1, USP32, MARCKSL1, B3GALT6, SART3, FUBP1, PTDSS2, RAB23, RBBP6, STT3B, HLA-B, HTATSF1, SH3GLB1, DNAJC14, CADM1, SCAMP4, VTI1A, TAOK2, OSBPL11, POP1, RLIG1, LRRC8D, ZMYM4, ITGAV, COX7A2L, SENP2, ASPNAT, CDKAL1, SLC26A2, TMEM131, TLK2, NUP133, MECOM, DDX50, MICAL2, MPP1, RPL10A, RHBDF2, SNRPD2, FAT4, PODXL2, SUMF2, ZNF484, MAZ, CISD1, TYW1, YIPF4, APOL2, CSTF2T, BLM, EHBP1, USP20, STRBP, C19orf25, SFT2D3, DCAF10, AKAP1, BAG5, SMOC1, WDR20
Column: NIHMS979612-supplement-7.xlsx-Tab_4_Overlap_of_ERM_proteom-Gene_Name

Paper: PMC6126969 (part 1 of 6)
